Paper: PMC4965259
Source: Rummagene, which extracts columns of genes from supplementary tables. Genes are given as human symbols even where the study used another organism, and not in the table's order.

Column: oncoscience-03-164.nxml--Gene
Caption: A complete list of FGFR and FGF amplifications is listed in Table **2**  FGF and FGFR amplifications identified in 112 patients with metastatic breast cancerFGFR1FGFR2FGFR3FGF3FGF4FGF6FGF10FGF14FGF19FGF23
Genes (10): FGF10, FGF14, FGF19, FGF23, FGF3, FGF4, FGF6, FGFR1, FGFR2, FGFR3
